Gene lists read by software from the paper's tables and supplementary files (Rummagene). Names were converted to human gene symbols, whatever the organism studied; row order is not kept.

Genes (194): DHCR24, KDM1B, KMT5A, POU6F1, KCNV1, INKA2, RPL24, DDR2, PIGA, CDC42EP2, SLC9A9, PHF21B, HSPA12B, CLEC14A, STARD4, SCN9A, CD93, TPD52L1, ELP6, CDKN2C, GPR37, IFT80, AKAP10, PACSIN2, TRPC3, PLCB3, HCRTR1, ANXA3, ARAP2, IFT52, HPCAL4, SLC16A7, TWF1, CHN1, LPP, AQP4, GLRA3, ELAVL2, USP33, SLC38A5, ZFPM2, NUS1, SEC14L5, ITCH, IL6ST, KCNG3, RPL7A, SLC1A4, PPP1R3B, FGD4, DSE, GLCCI1, FKBP14, SC5D, TTLL7, CMC2, SH3D19, EPC2, MYADML2, ERN1, GSTZ1, LIX1, COBLL1, RAB21, GIT2, EMILIN1, ABCA1, FPR1, TIE1, TOR1AIP2, GRIN2A, KLHDC8B, NCAPG2, LMNA, SNU13, SLC16A9, N4BP3, HSPB8, PPP1R18, LRRC17, HSPH1, C2CD2, OXTR, MAP3K5, DDIT4L, HSP90B1, GFAP, FAM111A, EYA4, FA2H, ZC3H6, CAMK2G, EZR, CYYR1, CHMP3, SLC24A2, RRBP1, BCL6, SLC2A6, GRAMD2A, MAP6D1, NMU, SLC30A1, GPC5, NUPR2, MCFD2, HSPA5, HCRTR2, XPOT, HNRNPM, HERC3, FSTL3, NABP1, ARL15, DBNDD2, ARHGAP45, NARF, XBP1, L3MBTL3, ENO1, PEG10, MATN2, CASQ2, RPGRIP1L, DTX3L, ZBTB10, GPR137B, GPT2, NTSR2, SESN2, ANTXR2, PLEKHG1, NR3C1, POLL, ENOPH1, SATB1, ABCD4, RAD18, HMGCS1, KCNN3, TRAPPC2L, ERLIN1, MLC1, NPY1R, DHRS3, SLC35F2, FDPS, TSPAN2, MTMR11, MID1, DTNA, TMEM200B, PGAM2, ERAP1, INPPL1, SEMA3G, TNFRSF11B, IFNA2, LMAN2L, CNTN6, GPR176, HEBP2, CHML, CELSR1, CCNG1, TMEM47, SLC35A5, RAE1, SFXN4, GPRC5A, SKAP2, FANCM, LSS, CALR, GNA14, CHSY1, UHRF2, RBM20, RANBP3L, GRM1, CHORDC1, SV2B, ATP2C2, ARIH2, PTH2R, PXDC1, NEK6, CASP7, PTK2B, TMTC4, SLC39A10, RIN1, DOP1B, RPS6KL1
Column: 42003_2020_1124_MOESM6_ESM.xlsx-newborn_genes_in_human-Gene_Symbol
Caption: Supplementary Data 4

Genes (99): POLL, LRIG1, NTHL1, DCUN1D4, TNIP1, EVC, TUBA8, ABCA1, S100A16, MC4R, OTUD4, CERCAM, RPL13A, GADD45B, ZWILCH, GARNL3, FUT8, RGS20, PSME3IP1, TMEM235, ATP7B, RPS2, TRIM27, CYP11A1, PLSCR4, NHSL1, DMAC2L, PLEKHA8, NMT1, NUAK1, NBEAL2, LDLRAP1, CORO2B, ARHGEF26, LACTB, GABRG1, CTH, INTU, ADAMTSL1, SFN, SLC44A1, ACAT2, FRMD6, APOC1, HSD11B1, CDC42EP4, DTNA, ABCC12, ARHGAP28, SMAD1, NPM2, ETV4, NXPH3, MAP3K2, F2R, LUZP1, GLCE, IGDCC4, TRIB2, CLEC14A, TMEM176B, MAPKAPK2, NARF, ARHGEF15, RBM20, PPP1R14C, TMEM151B, ARMCX3, CHST3, GPC5, WEE1, ADAMTS9, TSNAX, COX5A, SLC25A45, EIF4A2, ATCAY, MID1, USP53, TM7SF2, ITPR2, AKAP6, HINT2, CCDC117, USP39, GJA1, KLHL15, SLC16A10, GALNT10, PDLIM3, SERPINF2, NEUROD6, FRMD4B, IPPK, PGM1, ESAM, ABCB9, SLC11A1, H2AZ2
Column: 42003_2020_1124_MOESM6_ESM.xlsx-adult_genes_in_human-Gene_Symbol
Caption: Supplementary Data 4

Genes (546): POLK, BCAS1, SMIM13, KCTD16, GPC5, KLHL5, INTS10, DHTKD1, AGFG2, HPGDS, CD93, LIME1, TPD52L1, GSE1, AKAP10, KDELR3, CLEC3B, GLRA3, SLC16A7, PXMP4, KDM1B, KCNN1, COQ7, HNRNPH3, SLC35A5, NGFR, RGS7BP, PRR14, STAT5A, PLS3, KNCN, MET, CASP7, RPS6KL1, LRRC8C, BEAN1, CLK2, PDP2, ARMC2, DMTF1, CEP57, FAM111A, RPL5, RSL1D1, ATP13A4, SPON2, USE1, NUDCD1, P2RY13, IGF2BP3, HYOU1, CSRNP1, MDC1, SENP7, ELAVL2, HEG1, ATG16L2, RANBP3L, RAE1, LY6H, TWF1, FAM13C, EPC2, FANCB, UGCG, CYP46A1, DNPH1, COX6B1, ARAP2, ENO1, TXLNG, SLC6A16, CHAF1B, ARIH2, NOS1AP, CHD4, CYTH3, BCL6, TINF2, HCRTR1, GPT2, LIMA1, SMAD9, HAGHL, GRAMD2A, MRM3, IFNA2, DDX46, LANCL3, TPPP, MPDU1, ZW10, CNTN3, UXS1, TMEM200B, CEP78, REXO2, MVD, TOP2A, RAD18, C2CD3, RNASEL, NR3C1, SORBS1, OGDHL, ZFR2, IL10, GPR146, CD74, ARSK, BCAT2, GSTZ1, UHRF1, NEK6, GALNT7, CCNG1, RASGRF2, TRPM2, SLC16A9, TMEM196, CCDC85A, MMADHC, PEG10, PLEKHG1, PIK3R6, CCHCR1, SLC30A1, IGSF9B, SNF8, NNAT, HSP90B1, DDR2, C2CD2, FPR1, VPS13C, QPCT, CASQ2, REEP6, PIK3CD, HAVCR2, APLN, RIN1, HS3ST3B1, METTL24, TRAPPC2L, NCKAP1L, TYROBP, EZR, ERMN, ACAD11, MTUS2, SLC7A3, TMEM215, COQ8A, TMEM223, TMEM50B, ANTXR2, SSTR4, POU6F1, NARF, CNTN6, ALOXE3, MAGEE2, RFX3, BIRC5, DCBLD2, ATG4C, DTX3L, SLC39A12, TMEM80, SLC2A6, GRM1, UBXN1, USP4, LRRC47, GAN, CDK2AP1, L3MBTL3, C1QTNF7, HERC3, ATP2C2, ENOPH1, HMCES, GRIN2A, SLC1A2, GPRC5A, COQ8B, MANEA, CMSS1, UST, FAM163A, ANLN, CAB39L, AGPAT4, CDKN2C, CEACAM19, SLCO1C1, PIGA, STARD4, FBXL22, RBM20, P2RY12, SLC38A5, TRAPPC8, COQ2, NMRK1, KCNV1, IFT80, LIMCH1, SMARCD1, NCAPG2, CCDC86, TTPAL, ADCY8, PUSL1, COBLL1, B9D1, MYO3A, MMACHC, ZFPM2, FKBP14, LNX2, DTNA, CMC2, PSMG4, SV2B, POLL, PDGFB, LY86, RXFP1, ACSL5, N4BP2L1, LPP, PHF21B, KLHDC8B, GIT2, CALR, GTF2IRD1, INSYN2B, GPR37, EXOC4, CATSPER2, VEZT, KCTD8, ETNPPL, RPAP3, DOP1B, USP31, TMEM161A, KIF11, ITCH, MTRR, NPY1R, MAP3K5, ITGB8, TBC1D30, ARHGAP11A, MKKS, MAF, BCHE, ERN1, LCN8, FADS2, FAM219B, MAFG, PANK1, PHF8, MAPK14, CHORDC1, CHSY1, SYNGR4, SC5D, MLC1, RAB21, SCN9A, WNT5B, COX7A2L, IL6ST, PRELID2, POLE3, SLC26A1, ACOT6, TAL1, HTR1B, PMVK, CFAP91, FGF11, CXCL12, RGS17, ZC3H6, LRRC57, SLCO4C1, MAP3K6, SERAC1, SLC25A37, SLC39A10, OPRM1, ZFYVE21, PDZRN3, HDDC2, RPL24, HAS1, FUBP1, FDPS, XBP1, TMEM245, CLDN15, SLC1A4, DYNLT2, GGA2, TMEM47, OPRK1, SLC71A1, METTL3, CHRM2, CDH20, SLC4A2, THUMPD2, SESN2, PTPRJ, RPGRIP1L, MAP6D1, UBTD2, ERCC5, KHDRBS3, HMGCR, SLC14A1, CYYR1, PRKAB1, KMT5A, MFAP5, RASL11A, DNAJA3, HSPA12B, USP33, SEMA3G, FRAS1, FANCM, DBP, GPR137B, IDI1, SDHAF1, LRRC17, MYADML2, RAB25, PDIA2, PYCARD, HPCAL4, GYS1, PRRG3, TMEM229A, COLGALT2, KLHL2, NMU, N4BP2, RTTN, VIPAS39, ALDH5A1, TOM1, UBXN8, ABHD6, UNC80, PPIL6, RRBP1, ST3GAL6, TMTC4, ADAMTS5, ABCD4, GCDH, OSCAR, LIX1, RASGRP3, RCOR1, CACNA1G, CAMK2G, PPM1F, IP6K2, SERINC2, TTLL7, GPR17, DBNDD2, FICD, TOR1AIP2, MCFD2, TRPC3, CERS4, CHD2, CHN1, KREMEN2, ARHGAP45, MTMR11, INKA2, DHCR24, LMNA, GLCCI1, PXDC1, CIAO1, CLEC14A, HCRTR2, AP1S3, SLC37A2, DLL4, HEBP2, PILRA, SH3D19, SPICE1, TSPAN2, TTC4, PPP1R18, SEC14L5, TNFRSF11B, MID1, KCNA3, FA2H, PGAM2, TMEM107, PTK2B, HSPB8, TMEM200A, MOCS1, RPA3, ABCA1, FSTL3, GALNT18, DHRS3, HNRNPM, ERAP1, KCNN3, NUPR2, MACO1, TBC1D5, RASL11B, LMAN2L, TMOD2, BRICD5, RPE, STEAP2, ITGA4, MYL3, GTF2F1, CIT, ATP8A1, APMAP, MCM6, DDX56, EYA4, FLI1, CALHM2, MARVELD2, MOSPD2, ACTN1, SLC9A9, PLCB3, ANXA3, ABCB7, RNF169, RIOK2, SFXN4, HMGCS1, PRSS51, CD52, INPPL1, CDKL5, SATB1, MATN2, LEFTY1, GFAP, UBA6, NKAIN2, SNU13, FN3K, POPDC1, EPHA10, RAB3C, VIT, RUMY1, NWD1, XPOT, CLVS2, CEP70, DLX2, GPR176, PARP16, NTSR2, ERLIN1, PPP1R3B, KCNG3, ASPA, NABP1, ARL15, CEP112, SKAP2, STX11, SQLE, THAP12, FGD4, CPB1, CELSR1, LSS, IZUMO4, PDK4, IFT52, DDIT4L, CHML, EMILIN1, HSPH1, SLC46A3, ZBTB10, NUS1, PACSIN2, CHMP3, N4BP3, PTH2R, NUDT13, KCNJ6, NFRKB, GDF6, WIPF3, PTPRR, ACP6, DAAM2, PPM1K, PHC3, GPATCH2, SLC35F2, VASH2, SLC24A2, EIF3D, PSMB1, ERI2, TIE1, GNA14, H3-3B, HSPA5, FAM110A, SLITRK4, DSE, OXTR, ELP6, SLC45A3, ANXA7, AQP4, SNRNP48, UHRF2, CDC42EP2, RPL7A
Column: 42003_2020_1124_MOESM6_ESM.xlsx-newborn_genes_in_human_SCZ-Gene_Symbol
Caption: Supplementary Data 4

Genes (287): ESAM, ABCA1, CTNNA2, SMOC1, PGM1, GLUL, CCDC6, ARHGAP28, LACTB, ENKUR, CDRT4, ARPP19, NLRC3, PHF8, CERCAM, NXPH3, VMA21, ABCB9, NMT1, MFNG, CORO2B, KLHL5, PHOSPHO2, HINT2, DUSP1, RGS20, CHST3, ARPC5, PCGF3, COQ7, TACSTD2, MFSD1, GLCE, SOCS2, ADAMTS9, PRSS23, TRIM27, JAG1, GPC5, PSTPIP2, CLEC14A, ABCB8, SIRAL1, FRMD6, ZSCAN29, GCDH, DCUN1D4, S100A16, TM7SF2, HSF2, ARHGAP39, GADD45B, CPZ, DTNA, TUBA8, FRMD4B, KIF9, NUAK1, FANCB, IPPK, IGDCC4, PDGFB, NPM2, ITGAX, GOPC, EXOC6, DALRD3, LDLRAP1, ST3GAL2, COX5A, JAZF1, EIF4A2, FAM13C, CRYZ, CCL28, CDH24, PPP2R5C, NEU4, UQCRQ, KTI12, USP53, SEMA5B, EGR2, COL23A1, NTRK3, TMEM151B, CYP11A1, THEM5, JMY, RPL35, NCKAP5, NEUROD6, ABCC12, NTF3, GALNT10, GPR146, IL17RD, KPNA2, CTH, SLC12A9, CCRL2, NBEAL2, CDH8, NOTCH3, PLEKHA8, NFKBIA, DNMT3B, HELZ, OTUD4, SLC11A1, USP39, MC4R, SCOC, CASTOR2, GMEB2, F2R, MUSTN1, APOC1, ATCAY, PER1, WDR77, CDC42EP4, N4BP2L1, ARHGAP4, WTIP, ARHGEF3, PCK2, NTHL1, PIWIL2, UBE2G1, FUT8, SLC19A2, SHQ1, TSR2, GRPEL2, AKAP6, GABRG1, RBM20, WEE1, RNASEL, PGGHG, CIMAP1C, NOB1, GPR4, ZWILCH, SERPINF2, INTU, GJA1, PPCDC, PASK, SLU7, GARNL3, LRIG1, DMAC2L, TMEM183A, MAFG, IP6K2, STEAP1, RHOH, PPP1R14C, PDK1, NEO1, SYDE2, H2AZ2, BAD, PLIN4, NAB1, RPL13A, LUZP1, DMRT2, TAC1, CSPG4, ANKRD37, TMC7, JKAMP, CARD6, CSRNP1, TRAF6, SRGAP2, DR1, FRZB, STAC, LRRC57, AK7, AOAH, RPAP2, ADAMTSL1, SLC14A1, HMBS, ARMCX3, RBBP5, RIC8B, FGD3, LILRB4, SLC19A1, MID1, NEURL3, COQ8B, ARHGEF15, PDLIM3, TGM2, BHLHE40, ARL4D, DNASE1, ETV4, SRPK1, NAGA, PRDM10, SPC24, NHSL1, VWA3A, DDX11, DVL3, ATP7B, MAPK14, POPDC1, SLC16A10, CDC42SE2, ARSK, FOS, BCL3, RCSD1, ACAT2, ARHGEF26, PLSCR4, FAM181A, GDF10, SLC44A1, CDC5L, FOSL2, CACNB2, PSME3IP1, HSD11B1, ITPR2, RASL11A, TMEM132C, RPS2, DCXR, POLR1D, SLC4A2, TNIP1, SLC25A45, LRFN3, TSNAX, EGR1, PDK4, CBLB, SFN, FZD9, RCC1L, ARC, WNT2, POLL, UCK2, TMEM235, KATNAL2, YPEL5, FMNL3, IL18RAP, TSPYL2, CCDC117, SCARF1, NARF, OLIG1, NUDT15, BCR, MCF2L, ADAMTS5, MAP3K2, PLIN1, LILRA6, KLHL15, ICAM1, NPAS4, TMEM176B, MAPKAPK2, CCNT1, ACOT6, TENT4A, TRIB2, EVC, ASPG, SRSF6, KIRREL3, SMAD1, TBXAS1, NAB2
Column: 42003_2020_1124_MOESM6_ESM.xlsx-adult_genes_in_human_SCZ-Gene_Symbol
Caption: Supplementary Data 4

Genes (377): WDR86, NFYA, TOR1AIP2, ARL15, MCFD2, HMGCS1, GPT2, FERMT3, B4GALT6, MRPL45, SESN2, TIGD3, TMOD3, STARD4, SATB1, MLIP, TESC, FKBP14, DUSP12, EPHB6, KCNC2, CASP7, IFNA2, PIGA, GIT2, KCTD21, GFAP, EPC2, NTAN1, PCDH18, DNAJC3, KLF9, GSTZ1, DNAI4, CCDC34, LSS, PTK2B, BMPER, CACNB4, UFC1, SLC25A40, NCAPG2, KCTD14, SLC16A7, ATP2A2, DBNDD2, PTGER3, SAMD12, TRPV3, DCUN1D2, SLC38A11, SLC1A4, PLCB3, ZCCHC7, TMEM63C, MPP2, ATP2C2, HERC3, INPPL1, SLC39A10, USP13, CLEC14A, PTH2R, GABRA1, TMEM135, MAP6D1, MVK, PGAM2, SFXN4, ENTPD3, TUBA4A, DDIT4L, SNRPG, PNMA2, L3MBTL3, SLC35B4, GNA14, KLHL3, GRAMD2A, SV2B, SWAP70, CHORDC1, TOM1L2, TMEM258, C2CD2, AKAP10, SLC30A1, FPR1, PLEKHG1, PHACTR2, ZC3H6, KCNH5, BCAN, POU6F1, TOR4A, NEK6, RPS11, UHRF2, XBP1, IFT80, CFD, EPS15, PPARGC1A, LYRM7, HSPB8, TOP1, IL33, HCRTR1, CCDC81, PRC1, GRM1, TPD52L1, SUCO, FAM184A, HPN, TMEM200B, TMTC4, ERAP1, CHN1, STXBP5L, ITCH, LMBRD1, EMILIN1, TSPAN2, PDIA6, ZC4H2, TTLL7, FAM114A2, SLC35A5, PXDC1, NECAB1, FA2H, GLRA3, CDC42EP2, SC5D, NRN1, SH3D19, MLC1, TIE1, GAK, ARAP2, AQP4, N4BP3, CNTNAP1, RPL24, NFU1, AP5Z1, MTA2, SKAP2, DOK5, HLTF, MID2, LUZP2, FDPS, DTNA, NUPR2, HSPA5, FBN1, DHX34, IL6ST, BCL6, ADAMTSL2, GBP3, ARHGAP45, GPR137C, RAB21, HSPH1, TMEM150C, PPP1R3B, RBM20, STAMBPL1, SLC25A27, SEC14L5, SLC2A6, PHAX, GPC5, NUP93, HCRTR2, BABAM1, HSP90B1, CDKN2C, OTUD1, LRRTM4, THAP2, LMNA, GLS2, EML2, SLC24A2, SLC35F2, RCOR3, MRPL22, ERO1B, RPS10, DSE, SLC38A5, ZBTB10, ADAM9, PDIA4, ARID3A, RGS19, USP33, TWF1, TRAPPC2L, ENY2, INKA2, PEG10, NSUN3, CCDC61, ADAM17, PIP4K2A, ACRBP, SSTR1, SNU13, NUS1, FADS6, CLN3, PACSIN2, HPCAL4, ELOVL6, GABRA6, CNTN6, RIN1, PET100, SLC16A9, LIX1, LRRC17, TCIRG1, TRIM14, NT5M, MTTP, SHISA9, CD93, TRPC3, FGD4, ABHD3, GPRC5A, CMC2, NABP1, KDM1B, FLII, RRM2B, HNRNPM, THEM6, MAEL, OXNAD1, PLA2G6, CCNG1, SDSL, POLL, CCDC73, SLC33A2, DLX1, ACLY, DHCR24, VSTM2B, OXTR, RANBP3L, FAM120C, SEMA3G, FBXO4, GRM8, GPR37, IFNE, ABCD4, RPGRIP1L, CAMK2G, CANX, TNFRSF11B, ITFG2, ARHGAP18, SIAE, CALML3, ACSBG1, COBLL1, ANXA3, HEBP2, ABCA1, KCNV1, CBLN4, PHF21B, NARF, DDR2, GUCY1B1, CDKN1C, PPBP, XPOT, RAD18, SDF2L1, IFT52, RAE1, ANTXR2, LMAN2L, LPP, CPEB3, TXNIP, ADD3, ARIH2, EPB41L2, KCNG3, MECR, ZFR, FAM111A, MAP3K5, CHML, MID1, ELP6, KMT5A, CIRBP, GLRB, GPR137B, DOP1B, CHMP3, MCAT, PPP1R18, EZR, MTMR11, PAQR9, RPL27A, SLC9A9, PHF10, KBTBD7, CYYR1, CD274, TXLNA, SEMA4C, CELSR1, ENOPH1, NMU, CCDC18, FSTL3, ERN1, ZFPM2, CHSY1, MEOX2, NDE1, GRIN2A, GPR176, FAM161B, RPL7A, CADPS2, NR3C1, FANCM, RRBP1, BICRAL, FAAH, EYA4, GLCCI1, NTSR2, SLC6A7, ERLIN1, PPARGC1B, ELAVL2, RYR2, KCNN3, CFLAR, DTX3L, REXO1, DECR2, ENO1, RPS6KL1, TCERG1, NPY1R, HSPA12B, MATN2, KCNAB1, CASQ2, TMEM47, CD180, FNBP4, DHRS3, PDZD2, NEK9, CALR, KLHDC1, KLHDC8B, MYADML2, SCN9A
Column: 42003_2020_1124_MOESM6_ESM.xlsx-newborn_genes_in_human_ASD-Gene_Symbol
Caption: Supplementary Data 4

Genes (198): PUS3, RGS20, GADD45B, NARF, TMEM128, DCUN1D2, NEUROD6, CORO2B, RPL13A, NEK10, SLC2A9, PSME3IP1, RARB, GLCE, PLA2G12A, ASXL2, CLEC14A, ETV4, EEF1A1, PPM1L, IPMK, NLRC5, RBM20, FAM161B, METAP1, ATF5, FBXO5, SECISBP2, HSD11B1, NUAK1, NPM2, TNPO1, ATP7B, LUZP1, CCDC117, ABCB9, MC4R, DHX57, ARHGEF11, KRI1, CORIN, TMEM135, IPPK, IL36R, AASDHPPT, FRMD6, OSTF1, TSNAX, CTH, DMKN, MYO1B, EVC, ADAMTSL1, ACAT2, INTU, ANXA6, CGRRF1, S100A16, GALNT10, CDC42EP4, TNIP1, ARMCX3, UBE2J2, RNF26, ARRDC4, TMEM176B, RPS12, AKAP6, USP53, GPC5, SERPINF2, FUT8, RPS23, SRPX, SLC11A1, NXPH3, SFN, CTDSP2, F2R, ADAT2, PFN2, DNAJC10, NBEAL2, SLC25A45, GTF3C2, MID1, SLC25A4, VAV2, DMAC2L, SYTL2, BUB1, FASTKD3, LACTB, TRIM33, UAP1, NIPAL2, KCTD21, MAPKAPK2, PRDM4, CIAPIN1, PCDHB3, RPS2, MAP3K2, ESAM, TSKU, BEST1, TOMM40, URM1, MYH14, POLL, NPTN, PLEKHG2, PTGR2, CHST3, PLSCR4, OTUD4, IGDCC4, DTNA, ITGB5, FAM131C, IBTK, STK32A, LDAF1, ATCAY, ABCC12, BHLHE22, APOC1, POLR2J, SLC44A1, FTH1, NTHL1, H2AZ2, CYP4X1, UBXN4, PRRG1, NDE1, TUBA8, DCUN1D4, MAML2, ITPR1, NAPG, FLII, HINT2, RGS7, ARHGAP28, FOSB, TRIB2, GOT2, LDLRAP1, PDLIM3, PALB2, KLHL15, ARID4A, SLC16A10, WEE1, EVI5, NMT1, EIF4A2, GJA1, ARHGEF15, SLC43A3, FKBP4, CLEC2L, CERCAM, LRIG1, PPP1R14C, SPTY2D1, SPATS2L, CDK12, GABRG1, ARFGEF2, NAPB, ARL4C, PLEKHA8, CYP11A1, GARNL3, ABCA1, FRMD4B, COX5A, NHSL1, PLEKHO2, SEMA4C, SMAD1, KLF9, RBFOX1, STAU1, GRID2IP, ADAMTS9, PGM1, TMEM235, USP39, ZWILCH, AGBL4, TM7SF2, ARHGEF26, TRIM27, TMEM151B, ITPR2
Column: 42003_2020_1124_MOESM6_ESM.xlsx-adult_genes-in_human_ASD-Gene_Symbol
Caption: Supplementary Data 4

Genes (96): DTNA, KLF9, DCUN1D2, NPTN, WEE1, NARF, CGRRF1, NMT1, RGS7, NHSL1, ACAT2, METAP1, PRRG1, MYO1B, SMAD1, SFN, CTDSP2, TSNAX, SLC16A10, STK32A, ASXL2, TRIB2, PUS3, LACTB, TRIM27, DMAC2L, ARID4A, BHLHE22, AKAP6, NAPB, EVI5, TNPO1, FASTKD3, CTH, SPTY2D1, FAM161B, KCTD21, PSME3IP1, NEK10, DCUN1D4, ARHGEF26, PLA2G12A, STAU1, PLEKHA8, GPC5, GADD45B, KLHL15, INTU, OTUD4, MAML2, KRI1, UBXN4, RARB, IPPK, UAP1, HSD11B1, RBFOX1, FOSB, USP53, GABRG1, IPMK, SECISBP2, MAP3K2, RGS20, TNIP1, GJA1, NIPAL2, NAPG, NUAK1, NPM2, TRIM33, SPATS2L, PFN2, PRDM4, FRMD4B, ARMCX3, H2AZ2, ABCC12, POLR2J, FRMD6, ARRDC4, DHX57, MC4R, CYP4X1, NDE1, BUB1, PTGR2, CCDC117, AGBL4, PGM1, SYTL2, USP39, PCDHB3, ADAT2, UBE2J2, NEUROD6
Column: 42003_2020_1124_MOESM6_ESM.xlsx-genes_down_adult_MET_human_AS-Gene_Symbol
Caption: Supplementary Data 4

Genes (102): GARNL3, RNF26, ATF5, ARL4C, IL36R, F2R, TMEM176B, COX5A, GLCE, SRPX, PPP1R14C, ITPR2, URM1, GTF3C2, VAV2, HINT2, ARHGEF15, CDC42EP4, FLII, ABCA1, FAM131C, RPS23, DNAJC10, TM7SF2, TMEM235, FKBP4, EVC, CHST3, AASDHPPT, PALB2, ATP7B, BEST1, S100A16, LDLRAP1, CDK12, EIF4A2, CLEC14A, FUT8, RPS2, ITPR1, ANXA6, SERPINF2, RBM20, PLEKHO2, IGDCC4, CORO2B, FTH1, OSTF1, RPS12, PLSCR4, TSKU, PLEKHG2, ETV4, LDAF1, TMEM151B, TUBA8, PDLIM3, TMEM128, LRIG1, ATCAY, POLL, MAPKAPK2, CORIN, DMKN, CYP11A1, LUZP1, ADAMTS9, PPM1L, NTHL1, CLEC2L, IBTK, NBEAL2, NLRC5, ARHGEF11, CERCAM, GRID2IP, CIAPIN1, RPL13A, SEMA4C, TOMM40, ZWILCH, SLC44A1, SLC25A45, APOC1, ABCB9, NXPH3, EEF1A1, SLC2A9, ARHGAP28, FBXO5, ADAMTSL1, ARFGEF2, GOT2, SLC43A3, MYH14, SLC25A4, ITGB5, MID1, GALNT10, ESAM, TMEM135, SLC11A1
Column: 42003_2020_1124_MOESM6_ESM.xlsx-genes_up_adult_MET_in_Human_ASD-Gene_Symbol
Caption: Supplementary Data 4

Genes (92): RPS11, ZC3H6, DHX34, DUSP12, CASP7, RPS10, TRAPPC2L, RPL7A, FANCM, ABCA1, PHF21B, FBXO4, MID1, ERN1, PEG10, SLC25A27, IFNA2, PHAX, CDKN1C, TCERG1, SNRPG, TXNIP, GABRA6, MYADML2, EYA4, RAE1, GLCCI1, TIGD3, LRRC17, CALML3, ENY2, GSTZ1, NEK9, RAD18, KCTD14, CCDC18, TESC, TWF1, HEBP2, CELSR1, TPD52L1, MAEL, TXLNA, DECR2, FNBP4, GAK, IFT52, MTA2, RPL24, ELP6, SEC14L5, CCDC73, ARIH2, ITFG2, MRPL22, TIE1, BABAM1, SUCO, GNA14, PGAM2, NMU, LMNA, DDIT4L, MCAT, IFNE, NTAN1, RPL27A, UFC1, CIRBP, PET100, CAMK2G, POU6F1, SLC16A9, SLC30A1, DLX1, SNU13, EPC2, NT5M, CASQ2, RANBP3L, REXO1, NSUN3, ENO1, ATP2C2, THEM6, EZR, SEMA4C, RCOR3, CHSY1, FBN1, LYRM7, TMEM258
Column: 42003_2020_1124_MOESM6_ESM.xlsx-genes_down_newborn_MET-humanASD-Gene_Symbol
Caption: Supplementary Data 4

Genes (285): ERAP1, GBP3, CPEB3, LMBRD1, CHORDC1, N4BP3, ADAM17, ANTXR2, SLC38A5, MCFD2, ERO1B, TRPV3, DCUN1D2, GABRA1, UHRF2, NRN1, FAAH, DDR2, GRM1, LMAN2L, GPR37, ABCD4, MVK, FSTL3, BICRAL, SHISA9, IL6ST, ZFPM2, SV2B, SCN9A, EPS15, PHF10, SLC35B4, SAMD12, ACSBG1, GPRC5A, NR3C1, CD180, HLTF, FDPS, DTX3L, ARHGAP45, OXNAD1, ENOPH1, STXBP5L, MTMR11, CCDC61, RYR2, L3MBTL3, BMPER, TMEM150C, NFYA, CNTNAP1, DBNDD2, GLRB, USP33, CBLN4, MLC1, KCTD21, EML2, PTGER3, ZCCHC7, SLC33A2, CLEC14A, SDSL, ZC4H2, FERMT3, CNTN6, HSPB8, CHML, XPOT, USP13, CCNG1, NUPR2, B4GALT6, XBP1, PACSIN2, KCNV1, SLC2A6, STAMBPL1, ANXA3, CCDC34, PRC1, PIP4K2A, SLC24A2, SKAP2, SIAE, FAM161B, TCIRG1, SWAP70, ERLIN1, SDF2L1, PXDC1, NABP1, SEMA3G, NUP93, CACNB4, INKA2, PDIA4, TUBA4A, HMGCS1, BCAN, NCAPG2, OXTR, PDIA6, ZFR, TOR4A, EMILIN1, STARD4, DOP1B, TRIM14, CHN1, FGD4, HSP90B1, NPY1R, CDC42EP2, WDR86, TSPAN2, SH3D19, KBTBD7, CANX, SLC6A7, FLII, FKBP14, VSTM2B, GUCY1B1, KCNN3, NFU1, ZBTB10, FPR1, HSPA12B, THAP2, EPB41L2, TOR1AIP2, HSPH1, KDM1B, FAM114A2, HCRTR1, RAB21, CADPS2, CYYR1, SESN2, GLRA3, SFXN4, RRBP1, SC5D, ARID3A, PTK2B, GLS2, KLHDC8B, MRPL45, GRAMD2A, CFLAR, TOP1, MATN2, HNRNPM, KMT5A, TMEM200B, TMEM135, INPPL1, ARAP2, FA2H, NECAB1, COBLL1, HERC3, LIX1, AKAP10, SATB1, CHMP3, C2CD2, FAM120C, PLEKHG1, MTTP, HPN, TMEM47, GPT2, ARHGAP18, FAM111A, GRIN2A, GFAP, CMC2, EPHB6, MPP2, CD93, MLIP, KCNC2, PTH2R, PPBP, NTSR2, IFT80, HCRTR2, BCL6, NDE1, PLCB3, PPP1R18, ARL15, ADAMTSL2, LUZP2, CFD, DSE, TMTC4, NEK6, GPR137C, MID2, SLC1A4, CLN3, PHACTR2, SLC9A9, NUS1, GPR176, ACRBP, CCDC81, PPARGC1B, RPS6KL1, ACLY, ELAVL2, FADS6, KLHL3, RRM2B, RPGRIP1L, TMOD3, KCNG3, DHCR24, DTNA, SLC25A40, PPP1R3B, PCDH18, MAP3K5, DOK5, RBM20, PNMA2, DHRS3, CDKN2C, SLC39A10, KCNH5, SLC38A11, TTLL7, ATP2A2, LPP, PIGA, LRRTM4, ELOVL6, RIN1, MEOX2, DNAJC3, SLC35A5, CALR, NARF, MAP6D1, ADD3, GIT2, POLL, ABHD3, OTUD1, HSPA5, CD274, TNFRSF11B, GPR137B, KLHDC1, PDZD2, MECR, IL33, SLC16A7, FAM184A, PPARGC1A, ITCH, SLC35F2, DNAI4, GPC5, PLA2G6, PAQR9, KCNAB1, HPCAL4, TRPC3, TOM1L2, TMEM63C, SSTR1, AP5Z1, ENTPD3, RGS19, AQP4, GRM8, LSS, KLF9, ADAM9
Column: 42003_2020_1124_MOESM6_ESM.xlsx-genes_up_newborn_MET_humanASD-Gene_Symbol
Caption: Supplementary Data 4

Genes (395): KCNN3, HS3ST3B1, RTTN, ATG16L2, LANCL3, KDM1B, OSCAR, CLEC14A, RGS7BP, N4BP3, LY86, DHRS3, HSPA5, SLC7A3, KCNJ6, ABCB7, CALR, ERLIN1, CYYR1, NEK6, CCNG1, HTR1B, PIK3R6, TMEM107, OPRM1, STARD4, CDH20, CALHM2, NKAIN2, KCNV1, PIK3CD, RPA3, CD74, TRAPPC8, FUBP1, APLN, HSPB8, ERI2, GRIN2A, CMC2, ANXA3, RASGRF2, COQ8B, UGCG, TXLNG, DMTF1, TMEM245, SMIM13, ANLN, PRSS51, STEAP2, SLC1A4, REEP6, CYP46A1, CHORDC1, RNASEL, HNRNPH3, KCNN1, CDC42EP2, CHMP3, GGA2, PACSIN2, CCDC85A, CIAO1, RCOR1, IZUMO4, MAP3K6, SLC16A7, LIMA1, CIT, TMEM161A, TMOD2, PPM1K, HAVCR2, NCKAP1L, MTUS2, SLC39A12, GALNT7, METTL3, FPR1, SLC35A5, HMGCR, ACSL5, TMTC4, COLGALT2, ALOXE3, KHDRBS3, FA2H, ACP6, SEMA3G, MVD, CPB1, RBM20, ABHD6, DOP1B, PMVK, NPY1R, CD52, HSP90B1, MAF, ARHGAP45, FADS2, SLC35F2, PRR14, DTNA, KLHDC8B, DHCR24, CATSPER2, ENOPH1, HNRNPM, GPR137B, BCAS1, ZBTB10, PTPRJ, SC5D, CYTH3, CHN1, NUDCD1, RAB3C, MANEA, IFT80, EPHA10, RUMY1, TMEM215, NABP1, PPP1R18, FDPS, XPOT, CFAP91, STX11, PHF8, LMAN2L, MLC1, CDKN2C, ADCY8, GPR37, INSYN2B, MATN2, NUPR2, OPRK1, TBC1D30, EXOC4, GPR146, LPP, CAB39L, ITGB8, IL6ST, GCDH, RAB21, MRM3, CACNA1G, C2CD3, N4BP2, HSPH1, PYCARD, ZFYVE21, DCBLD2, SPICE1, VPS13C, IDI1, WIPF3, FANCB, PXDC1, MKKS, SNRNP48, SMAD9, KREMEN2, TOP2A, SLC4A2, CHRM2, NOS1AP, ACTN1, PLS3, KCTD8, SV2B, DDR2, SLC6A16, TOR1AIP2, NR3C1, NCAPG2, VEZT, MET, TMEM200A, INTS10, HYOU1, GPR17, BRICD5, BIRC5, SQLE, PDP2, UST, FAM163A, CLEC3B, TBC1D5, GPT2, KCNA3, KMT5A, TRPM2, TMEM229A, SORBS1, LIX1, P2RY12, HMGCS1, TMEM50B, NUDT13, RXFP1, MOSPD2, C1QTNF7, LIMCH1, LRRC8C, PPM1F, PDGFB, GRM1, SLC38A5, GPR176, ERAP1, GRAMD2A, PTPRR, ANXA7, SLC37A2, ZW10, KIF11, AKAP10, RGS17, ACAD11, XBP1, TAL1, CDKL5, UBA6, TMEM196, IGSF9B, MARVELD2, MAPK14, MTRR, DTX3L, KCTD16, LSS, PANK1, PTK2B, FLI1, PTH2R, TPPP, L3MBTL3, SESN2, SLC45A3, LIME1, ZFPM2, AGFG2, SLC25A37, FICD, TMEM80, AP1S3, HCRTR1, CD93, COQ2, FN3K, PLCB3, PPIL6, EMILIN1, MAP3K5, HDDC2, BCHE, SSTR4, SH3D19, MMACHC, ARL15, MAP6D1, PPP1R3B, FGD4, CXCL12, PIGA, SCN9A, NTSR2, ATG4C, SLC24A2, POLK, FSTL3, ST3GAL6, BCL6, SLCO1C1, ITCH, PLEKHG1, SATB1, TSPAN2, GYS1, CLVS2, CDK2AP1, CNTN3, CLDN15, ELAVL2, NUS1, VIT, DLL4, REXO2, HPGDS, RFX3, ARAP2, SLITRK4, SLC14A1, RPS6KL1, DBNDD2, RPE, KCNG3, ADAMTS5, NMRK1, QPCT, BEAN1, HSPA12B, ACOT6, LNX2, RASGRP3, POLL, SLCO4C1, FGF11, AGPAT4, INKA2, FAM219B, GPRC5A, FAM111A, SLC2A6, CLK2, SLC9A9, SFXN4, AQP4, KLHL2, MCFD2, RIN1, ITGA4, NWD1, TMEM200B, GPATCH2, SLC1A2, GFAP, SYNGR4, SKAP2, HERC3, CCHCR1, SERAC1, FAM13C, DSE, CNTN6, GALNT18, CHML, USP31, ASPA, HPCAL4, ABCD4, LRRC57, SENP7, UHRF2, HCRTR2, TTLL7, KDELR3, MTMR11, INPPL1, SLC39A10, HMCES, ANTXR2, SPON2, FKBP14, OXTR, TOM1, TRPC3, C2CD2, TNFRSF11B, UNC80, P2RY13, GIT2, GLRA3, ARMC2, KLHL5, PRRG3, POPDC1, RASL11B, SLC71A1, BCAT2, FRAS1, ATP13A4, ARSK, UHRF1, PHC3, UXS1, NARF, GPC5, TMEM47, COBLL1, RPGRIP1L, CEP112, ZFR2, ATP8A1, DNAJA3, MAFG, RRBP1, DBP, USP33
Column: 42003_2020_1124_MOESM6_ESM.xlsx-genes_up_newborn_MET_humanSCZ-Gene_Symbol
Caption: Supplementary Data 4

Genes (151): CASP7, COQ8A, ALDH5A1, IGF2BP3, GDF6, DDX56, TYROBP, TTC4, SLC26A1, USE1, OGDHL, SNF8, IFNA2, RPAP3, HAS1, MID1, TRAPPC2L, GTF2F1, SLC16A9, PILRA, RAE1, PRELID2, DAAM2, APMAP, ARIH2, RIOK2, LRRC47, PDK4, LMNA, UBXN8, VASH2, WNT5B, EYA4, PSMG4, PARP16, SLC46A3, METTL24, THAP12, MFAP5, MPDU1, PRKAB1, UBXN1, MMADHC, SDHAF1, IFT52, ATP2C2, FANCM, CCDC86, LEFTY1, ETNPPL, TWF1, ERMN, HEG1, RPL5, FBXL22, PDIA2, DDX46, ENO1, PSMB1, ELP6, USP4, CHD4, VIPAS39, HAGHL, LRRC17, THUMPD2, MDC1, FAM110A, GTF2IRD1, LY6H, PEG10, DLX2, PHF21B, TTPAL, KNCN, EIF3D, TPD52L1, PDZRN3, ABCA1, EPC2, HEBP2, PGAM2, CHD2, NGFR, SMARCD1, MYADML2, PUSL1, COX7A2L, EZR, MACO1, CSRNP1, UBTD2, TINF2, DHTKD1, CERS4, CEP70, RNF169, IL10, RPL24, CEACAM19, CEP57, GLCCI1, CHSY1, CAMK2G, POU6F1, ERCC5, MYO3A, SLC30A1, MAGEE2, CMSS1, N4BP2L1, IP6K2, RPL7A, SERINC2, COQ7, RASL11A, H3-3B, RAD18, MOCS1, SNU13, COX6B1, CELSR1, GSE1, MCM6, RSL1D1, TMEM223, CEP78, RAB25, RANBP3L, GSTZ1, B9D1, CHAF1B, POLE3, TIE1, GAN, STAT5A, LCN8, MYL3, SEC14L5, ZC3H6, ERN1, DYNLT2, PXMP4, NMU, CASQ2, NNAT, NFRKB, GNA14, DDIT4L, ARHGAP11A, DNPH1
Column: 42003_2020_1124_MOESM6_ESM.xlsx-genes_down_newborn_MET_humanSCZ-Gene_Symbol
Caption: Supplementary Data 4

Genes (144): TGM2, COQ8B, GDF10, TMEM151B, SRGAP2, SLC11A1, ETV4, HINT2, APOC1, ACOT6, TACSTD2, SLC14A1, DDX11, CRYZ, ZWILCH, EIF4A2, JKAMP, OLIG1, GLCE, RBM20, NAGA, TBXAS1, NTRK3, PDK1, ATP7B, SMOC1, RCSD1, RPS2, PLIN4, COX5A, SLC25A45, LUZP1, ARHGAP4, FAM181A, NTHL1, MID1, COL23A1, ADAMTS9, SRSF6, ARHGEF15, GMEB2, UQCRQ, SPC24, GARNL3, GPR146, PLIN1, NEU4, ABCB8, POLL, PIWIL2, NEO1, ABCB9, NEURL3, NBEAL2, NCKAP5, CPZ, MCF2L, IGDCC4, ADAMTSL1, CYP11A1, SYDE2, CERCAM, LRIG1, TUBA8, CCL28, MAPKAPK2, FGD3, SLC4A2, TMEM176B, FZD9, RCC1L, DCXR, CLEC14A, CORO2B, GOPC, PPCDC, S100A16, EVC, RPL13A, KATNAL2, STEAP1, CDH24, NUDT15, STAC, CDC42EP4, SLC12A9, GALNT10, THEM5, ASPG, CHST3, DMRT2, BCR, NOTCH3, NXPH3, JAG1, WNT2, MFSD1, PASK, RHOH, ST3GAL2, F2R, CCRL2, CARD6, ARHGAP28, MFNG, PDLIM3, PLSCR4, PGGHG, FMNL3, BCL3, WTIP, CSPG4, ITPR2, LDLRAP1, SERPINF2, POLR1D, LRFN3, DNMT3B, RPL35, SEMA5B, ICAM1, PCK2, SLC19A1, AOAH, KIRREL3, PPP1R14C, RNASEL, GLUL, HMBS, CDRT4, NLRC3, TMEM235, ESAM, TM7SF2, ABCA1, FUT8, TMEM132C, DNASE1, COQ7, DALRD3, KLHL5, ITGAX, ATCAY, SLC44A1
Column: 42003_2020_1124_MOESM6_ESM.xlsx-genes_up_adult_MET_human_SCZ-Gene_Symbol
Caption: Supplementary Data 4

Genes (143): GJA1, LILRB4, PDGFB, TMEM183A, PLEKHA8, CCNT1, ADAMTS5, KLHL15, DVL3, YPEL5, UCK2, TENT4A, NAB1, CACNB2, PDK4, TRAF6, PSME3IP1, MUSTN1, DTNA, TSPYL2, PGM1, SFN, TAC1, FRMD6, NEUROD6, WEE1, SRPK1, PSTPIP2, ARHGEF3, CDC42SE2, HELZ, NMT1, SIRAL1, PHOSPHO2, PER1, PCGF3, FANCB, RASL11A, RIC8B, KTI12, CCDC6, N4BP2L1, TSR2, ABCC12, FRZB, KIF9, FOS, NARF, GPC5, DR1, SLU7, DUSP1, FRMD4B, LACTB, ARHGAP39, SMAD1, HSF2, NAB2, ARPP19, SOCS2, NFKBIA, ARSK, IL18RAP, AK7, UBE2G1, GRPEL2, GPR4, NOB1, GCDH, TNIP1, IP6K2, HSD11B1, BAD, VMA21, PRSS23, KPNA2, ENKUR, PRDM10, ZSCAN29, CTH, AKAP6, SHQ1, IL17RD, ARPC5, USP53, ARC, MAFG, ARMCX3, TSNAX, CASTOR2, FAM13C, LRRC57, H2AZ2, EGR1, CTNNA2, MC4R, DCUN1D4, CCDC117, PPP2R5C, TRIM27, TRIB2, SLC19A2, USP39, NUAK1, RGS20, POPDC1, SCARF1, CBLB, NTF3, INTU, VWA3A, CIMAP1C, GADD45B, SCOC, NHSL1, OTUD4, CDH8, TMC7, JMY, GABRG1, IPPK, SLC16A10, CDC5L, CSRNP1, RBBP5, JAZF1, NPAS4, WDR77, EGR2, DMAC2L, ANKRD37, ACAT2, PHF8, EXOC6, NPM2, LILRA6, ARL4D, MAP3K2, ARHGEF26, BHLHE40, RPAP2, MAPK14, FOSL2
Column: 42003_2020_1124_MOESM6_ESM.xlsx-genes_down_adult_MET_humanSCZ-Gene_Symbol
Caption: Supplementary Data 4

Genes (91): FADS2, ENO1, METTL3, GRIN2A, TPH1, GLS2, TFB1M, PUSL1, GSTA3, IDH2, GSTZ1, PARP16, TRPC3, VAV1, PLA2G6, PNLIP, GPR17, ABCC5, UGCG, MOGAT2, ACAD11, SLC16A7, DGKB, GSS, ACSL1, ACADVL, GPR18, GPT2, AGPAT4, MECR, CHN1, BCHE, PIGG, PIGN, ACSBG1, GGT6, PNLIPRP2, GRM1, PIGA, GPT, ATP8A1, NT5M, SLC6A7, GOT1L1, NSUN3, PLCB3, NOS3, PARP1, ACSL5, CYP4B1, BCAT2, ACP6, FARS2, ACSL4, QTRT2, GCDH, ASPA, B4GALT6, ARHGAP45, SLC16A1, SETMAR, DGKH, CIT, SLC1A2, METTL4, BCAT1, LCAT, MOCS1, GLRB, SLC14A1, TPH2, ACER2, TRMT44, GRM8, GRIN2D, ABCC1, SIRT5, GLRA3, SDSL, RASGRP3, SLC1A4, HPGDS, FAAH, ME2, GRM7, LDHAL6B, ENTPD3, MTRR, LPO, KMT5A, HAGHL
Column: 42003_2020_1124_MOESM5_ESM.xlsx-Table_S8_genes_occur_in_metabol-Gene_Name
Caption: Supplementary Data 3

Paper: PMC7393105
